Paper: PMC11618686 (part 7 of 12)
Source: Rummagene, which extracts columns of genes from supplementary tables. Genes are given as human symbols even where the study used another organism, and not in the table's order.

Column: 42003_2024_7289_MOESM4_ESM.xlsx-Fig_4b_3_xls-names
Genes (515): ABHD17A ABI3 ABLIM1 ABRACL ACAA2 ACTB ADGRE5 ADGRG1 ALOX5AP ANKRD12 ANXA1 AOAH APMAP APOBEC3G ARAP2 ARF1 ARHGAP25 ARHGAP26 ARHGAP45 ARL4C ARPC2 ARPC5L ARRB2 ATP1B3 ATP2B4 ATP5MC2 ATP5MG ATP5PO ATP6AP1 ATP6V0B ATP6V1F ATP8B2 B2M BAIAP2L1 BCAS3 BCL2 BHLHE40 BIN2 BIRC3 BRD2 BSG BTN3A1 BUD31 C12orf75 C1orf21 CALM1 CALR CAMK4 CAPN2 CASP1 CASP8AP2 CAST CCDC107 CCDC85B CCL4 CCL5 CCM2 CCND3 CCR7 CD2 CD226 CD244 CD247 CD27 CD28 CD300A CD320 CD3D CD3G CD52 CD74 CD81 CD8A CD8B CD96 CD99 CDK2AP2 CDKN2D CEBPB CFL1 CHCHD3 CHD3 CHMP4B CHST12 CHURC1 CISD3 CITED2 CLEC2B CLEC2D CLIC1 CMC1 COMMD6 COPS6 COTL1 COX7C CSNK1G2 CST3 CST7 CTSC CTSW CXCR4 CYBA CYLD CYRIB DBI DDIT4 DDX24 DGKA DHRS7 DNAJB6 DNAJC1 DNAJC8 DOK2 DPP7 DSTN DUSP1 DUSP2 DYNLL2 DYRK2 ECH1 EEF1A1 EEF1B2 EEF1D EEF2 EFHD2 EIF3E EIF3H EIF4B EIF4G3 EML4 EMP3 ESD ESYT2 F2R FAAP20 FAM204A FAU FCER1G FCGR3A FGFBP2 FGR FIS1 FLNA FLOT2 FOXP1 FPR1 FYB1 GABARAPL1 GADD45B GADD45GIP1 GBP1 GBP4 GIMAP1 GIMAP2 GIMAP4 GIMAP6 GIMAP7 GLIPR1 GLRX GNG2 GNLY GNPTAB GOLGA4 GPR183 GPR65 GPS1 GPX1 GPX4 GSTP1 GUK1 GZMA GZMB GZMH GZMK GZMM H1-10 H1-2 H1-3 H1-4 H2AZ1 H2AZ2 H3-3B H4C3 HBA2 HBB HCLS1 HCST HECA HINT1 HIVEP2 HLA-C HLA-DPA1 HLA-DPB1 HLA-DRB1 HLA-E HMGB1 HMGN3 HNRNPA1 HNRNPDL HOPX HSP90B1 HSPA5 HSPA8 HSPB1 HSPD1 IDI1 IER2 IFNGR1 IGF2R IL18RAP IL32 IL6ST IL7R INPP4B INPP5D IRF1 ITGAL ITGB2 JUNB KIR2DS4 KLF2 KLF3 KLRB1 KLRC1 KLRD1 KLRG1 KMT2A LAG3 LAMP1 LDHB LEF1 LEPROTL1 LGALS1 LIMD2 LITAF LMAN2 LPCAT1 LSP1 LTB LY6E LYAR MAL MAP3K8 MATK MBP MCUB MED15 MEF2D MRPL10 MRPS33 MSN MT-ATP6 MT-ATP8 MT-CO1 MT-CO2 MT-CYB MT-ND4L MT-ND5 MYBL1 MYO1F MYOM2 MZT2A NACA NAMPT NAP1L1 NCOR2 NCR3 NDUFA1 NDUFB7 NHERF1 NINJ1 NKG7 NOP53 NOSIP NPM1 NUCB2 OGA OSTF1 P4HB PABPC1 PATL2 PAXX PBXIP1 PDIA3 PDIA6 PFN1 PICALM PIK3IP1 PIM2 PIN1 PIP4K2A PLAAT4 PLEK PLEKHA7 PLP2 PMAIP1 PNKD POMP PPA1 PPDPF PPIB PPIG PPP1CA PPP1R15A PPP1R18 PPP2R5A PPP2R5C PRAF2 PRDM1 PRDX5 PRELID1 PRF1 PSAP PSIP1 PSMA7 PSMB2 PSMB6 PSME2 PTGDS PTMA PTMS PTP4A2 PTPN22 PTPRE PYHIN1 RAB18 RAB1B RAB5IF RAB8B RABAC1 RACK1 RASAL2 RASSF1 RBL2 RCAN3 RESF1 RGS10 RGS2 RHBDF2 RHOC RNASET2 RNF166 RNF19A RNH1 RORA RPA2 RPL10 RPL10A RPL11 RPL12 RPL13 RPL13A RPL14 RPL15 RPL18 RPL18A RPL19 RPL21 RPL22 RPL23 RPL23A RPL24 RPL26 RPL27 RPL27A RPL28 RPL29 RPL3 RPL30 RPL31 RPL32 RPL34 RPL35 RPL35A RPL36 RPL37 RPL37A RPL38 RPL39 RPL4 RPL41 RPL5 RPL6 RPL7 RPL7A RPL8 RPL9 RPLP0 RPLP1 RPLP2 RPN2 RPS10 RPS11 RPS12 RPS13 RPS14 RPS15 RPS15A RPS16 RPS18 RPS19 RPS2 RPS20 RPS21 RPS23 RPS24 RPS25 RPS26 RPS27 RPS27A RPS28 RPS29 RPS3 RPS3A RPS4X RPS4Y1 RPS5 RPS6 RPS7 RPS8 RPS9 RPSA RSL1D1 RUNX3 S100A4 S100A6 S100B S1PR4 S1PR5 SAMD3 SAP18 SAP30BP SARAF SCP2 SDF2L1 SELENOK SELENOS SEPTIN1 SEPTIN7 SERF2 SF1 SFT2D1 SH2D2A SH3BGRL3 SHKBP1 SHOC2 SIT1 SKAP1 SLAMF7 SLC25A6 SLC38A2 SLK SLTM SMDT1 SMIM26 SNRPF SON SPOCK2 SPON2 SRGN SRI SRRM1 SRSF1 SRSF9 STAT1 SUMO1 SYAP1 SYNE1 SYNE2 SYNGR1 SYTL2 SYTL3 TAOK3 TBCB TCF25 TCF7 TESPA1 TFDP2 TGFB1 TGFBR3 TLE5 TMED10 TMED2 TMEM123 TMEM50A TMEM9B TNFAIP3 TNFAIP8 TNFSF10 TOMM7 TPI1 TPST2 TPT1 TRAT1 TSC22D3 TSEN54 TSPAN32 TTC38 TUT4 TYROBP UBA52 UBB UCP2 UPP1 UTS2 UXT VAMP5 VAMP8 ZBED11 ZBP1 ZC3HAV1 ZEB2 ZNF101 ZNF600 ZNF683

Column: 42003_2024_7289_MOESM4_ESM.xlsx-Fig_4b_4_xls-names
Genes (1143): ABHD17A ABI1 ABI3 ABLIM1 ACAA2 ACADVL ACTB ACTG1 ACTN1 ACTN4 ACTR2 ACTR3 ADA ADAM10 ADAM8 ADD1 ADGRE5 ADGRG1 ADRB2 ADRM1 AGTPBP1 AGTRAP AHNAK AIF1 AKAP13 AKNA AKR1B1 ALOX5AP AMBRA1 ANAPC11 ANP32A ANP32B ANXA1 ANXA2 ANXA5 ANXA6 AOAH AP2S1 APBB1IP APEX1 APLP2 APMAP APOBEC3C APOBEC3G AQP3 ARAP2 ARB2A ARF1 ARF6 ARFGAP3 ARHGAP25 ARHGAP26 ARHGAP30 ARHGAP5 ARHGDIA ARHGDIB ARHGEF3 ARIH2 ARL4C ARL6IP1 ARL6IP5 ARMC9 ARMH1 ARPC1B ARPC2 ARPC3 ARPC4 ARPC5 ARPC5L ARPP19 ARRB2 ATF7IP2 ATM ATOX1 ATP1A1 ATP1B3 ATP2B4 ATP5F1B ATP5IF1 ATP5MC3 ATP5ME ATP5MF ATP5PB ATP5PF ATP6AP1 ATP6V0B ATP6V0D1 ATP6V0E1 ATP6V1D ATP6V1E1 ATP6V1F ATP8B2 B2M BAIAP2L1 BANF1 BATF BAX BBLN BCAP31 BCAS3 BCL11B BCL2 BEX2 BEX3 BEX4 BHLHE40 BIN2 BIRC3 BLOC1S1 BLOC1S2 BRD2 BRK1 BROX BSG BST2 BTF3 BTG2 BTN3A1 BTN3A2 BUB3 BUD31 BZW1 C11orf21 C12orf75 C14orf119 C1orf21 CALM1 CALM2 CALR CAMK4 CANX CAP1 CAPN2 CAPNS1 CAPZA1 CAPZB CARD16 CASP1 CASP8 CAST CCDC107 CCDC12 CCDC124 CCDC66 CCDC69 CCDC85B CCDC88C CCL4 CCL4L2 CCL5 CCND3 CCNDBP1 CCNI CCR7 CD160 CD164 CD2 CD226 CD244 CD247 CD27 CD28 CD300A CD320 CD4 CD40LG CD47 CD52 CD53 CD55 CD58 CD63 CD69 CD7 CD74 CD81 CD82 CD8A CD8B CD99 CDC42 CDC42EP3 CDC42SE1 CDK2AP2 CDKN2D CEBPB CEBPD CEP78 CFAP36 CFL1 CFLAR CHCHD2 CHCHD3 CHD3 CHMP1A CHMP2A CHMP4B CHMP7 CHST12 CIAO2B CIB1 CISD3 CKLF CLEC2B CLIC1 CLIC3 CLTA CLTB CMC1 CMTM3 CNPPD1 CNST COA3 COMMD6 COMMD8 COPE COPS9 COPZ1 CORO1A COTL1 COX17 COX4I1 COX5A COX6A1 COX7B COX7C COX8A CSK CSNK2B CST7 CTBP1 CTBP2 CTDSP1 CTSC CTSD CTSW CX3CR1 CXCR2 CYB561D2 CYB5B CYBA CYC1 CYCS CYLD CYRIB CYTH4 DAXX DAZAP2 DBI DCTN3 DDIT4 DDOST DDX39A DECR1 DEK DERL1 DERL2 DGKA DGKZ DHRS7 DIAPH1 DIP2A DNAJB6 DNAJC1 DNAJC3 DNAJC8 DNPH1 DOK2 DRAP1 DSTN DUSP2 DUSP23 DYNLL1 DYNLRB1 DYNLT1 ECH1 EDF1 EEF1A1 EEF1B2 EEF1D EEF2 EEIG1 EFHD2 EHD1 EID1 EIF3E EIF3F EIF3H EIF4B EIF4EBP2 EIF4G3 EIF6 ELOB ELOC ELOVL1 EMB EMC4 EMC7 EMD EMP3 ENPP4 ENSA EOMES EPS15 ERAP2 ERH ERLEC1 ESD ETFA ETS1 EZR F2R FAM32A FAU FBL FBXW2 FBXW5 FCER1G FCGR3A FCMR FCRL6 FDPS FERMT3 FGFBP2 FGL2 FGR FIBP FKBP2 FKBP5 FLNA FMNL1 FOXP1 FXYD5 FYB1 FYN GADD45B GALNT1 GAPDH GBP1 GBP4 GBP5 GCC2 GCDH GHITM GIMAP7 GLIPR1 GLIPR2 GLRX GLUL GNAI2 GNAI3 GNB2 GNG2 GNG5 GNLY GNPTAB GOLGA7 GOLGA8A GPR183 GPR65 GPX4 GRAP2 GSAP GSTK1 GSTP1 GTF3C1 GTF3C6 GUK1 GZMA GZMB GZMH GZMK GZMM H1-2 H1-4 H2AZ1 H3-3B H4C3 HBA1 HBA2 HBB HCLS1 HCST HDDC2 HELB HERPUD1 HINT1 HIVEP2 HLA-A HLA-B HLA-C HLA-DPA1 HLA-DPB1 HLA-DRA HLA-DRB1 HLA-E HLA-F HMGA1 HMGB1 HMGB2 HMGN3 HNRNPA1 HNRNPA1L3 HNRNPA2B1 HNRNPA3 HNRNPAB HNRNPF HOPX HPS1 HSBP1 HSD17B10 HSH2D HSP90AA1 HSP90AB1 HSP90B1 HSPA5 HSPB1 HSPD1 ID2 IDH2 IDI1 IDS IER2 IFI16 IFI27L2 IFI35 IFI44L IFITM1 IFITM2 IFITM3 IFNGR1 IFT25 IGF2R IGFBP7 IKZF3 IL10RA IL2RB IL2RG IL32 IL6R IL6ST IL7R ILK INPP4B INPP5D IQGAP1 IQGAP2 IRF1 IRF2BP2 ISG15 ITCH ITGA4 ITGA6 ITGAL ITGB1 ITGB1BP1 ITGB2 ITGB7 ITPA JAK1 JPT1 JTB JUN KCNAB2 KDM5B KGD4 KLF2 KLF9 KLRB1 KLRD1 KLRF1 KLRG1 LAG3 LAIR1 LAIR2 LAMP1 LAMTOR1 LAMTOR2 LAMTOR5 LAPTM4A LBR LCK LCP1 LDHB LDLRAP1 LEF1 LEPROTL1 LGALS1 LIMS1 LINS1 LITAF LMAN2 LMO4 LPCAT1 LRIF1 LRPAP1 LRRFIP1 LSM10 LSM3 LSP1 LTB LY6E LYAR LYN LYST MACF1 MAL MALT1 MAMDC2 MAP1LC3B MAP2K2 MAP3K1 MAP3K8 MAPK1 MAPRE2 MATK MBP MCRIP1 MCUB MEAF6 MECOM MED15 MEF2D MGAT4A MGST3 MIB2 MIEN1 MIF4GD MLLT3 MOB1A MOB3A MRFAP1L1 MRPL10 MRPL22 MRPL41 MRPL51 MRPS33 MRPS6 MSL3 MSN MT-ATP6 MT-CO1 MT-CO2 MT-CO3 MT-ND3 MT-ND5 MT2A MTPN MYBL1 MYC MYD88 MYDGF MYL12A MYL12B MYL6 MYO1F MYO1G NAA10 NAA38 NAA50 NACA NAP1L1 NAXE NBEAL1 NBN NCKAP1L NCOR2 NCR3 NDFIP1 NDUFA1 NDUFA11 NDUFA13 NDUFA2 NDUFA3 NDUFA6 NDUFB10 NDUFB2 NDUFB6 NDUFB7 NDUFC2 NDUFS5 NDUFS6 NECAP2 NEDD8 NELL2 NFKBIA NFKBIZ NHERF1 NKG7 NOP10 NOP53 NOSIP NPM1 NPRL2 NRBP1 NSA2 NT5C NUCB2 OAZ1 OCIAD2 OOEP OPTN ORAI1 ORMDL2 OSTF1 OTUB1 OXNAD1 P4HB PABPC1 PAG1 PAIP2 PARK7 PARP15 PARP4 PARP8 PATL2 PAXX PCED1B PCMT1 PDAP1 PDE3B PDIA3 PDIA4 PDIA6 PEBP1 PFDN5 PFN1 PGAM1 PHPT1 PICALM PIK3IP1 PIM2 PIN1 PIP4K2A PLAAT3 PLAAT4 PLAC8 PLEK PLEKHA1 PLEKHA2 PLEKHA7 PLEKHF1 PLP2 PMAIP1 PNISR POLR2E POLR2F POLR2G POLR2K POLR2L POMP PPA1 PPDPF PPIA PPIB PPIE PPM1G PPP1CA PPP1R12A PPP1R18 PPP1R2 PPP2R1A PPP2R3C PPP2R5A PPP2R5C PPP3CA PPP4C PRDM1 PRDX5 PRELID1 PREX1 PRF1 PRKACB PRKAR1A PRKCB PRKCH PRPF38B PRR13 PRR5L PRSS23 PSAP PSENEN PSIP1 PSMA4 PSMA5 PSMA7 PSMB2 PSMB3 PSMB6 PSMB8 PSMB9 PSMC3 PSMC4 PSMD13 PSMD8 PSME1 PSME2 PTGDR PTGER2 PTGER4 PTP4A2 PTPN12 PTPN18 PTPN22 PTPN4 PTPN6 PTPN7 PTPRA PTPRC PTPRE PUF60 PXN PYCARD PYHIN1 RAB11B RAB1B RAB27A RAB29 RAB2A RAB37 RAB3GAP1 RAB5C RAB5IF RAB7A RAB8A RAB8B RABAC1 RABGAP1L RAC1 RAC2 RACK1 RALBP1 RALY RAP1B RAP2B RASAL2 RASAL3 RASSF1 RBBP4 RBBP7 RBFOX2 RBM39 RBM42 RBM8A RBX1 RCAN3 RECQL REEP5 REL RER1 RGCC RGS10 RGS19 RHBDF2 RHOA RHOC RHOF RHOG RHOH RIOK3 RLIM RNASET2 RNF125 RNF126 RNF149 RNF166 RNF167 RNF168 RNF181 RNF19A RNF213 RNF7 RO60 ROMO1 RORA RPA2 RPL10 RPL10A RPL11 RPL12 RPL13 RPL13A RPL14 RPL15 RPL18 RPL18A RPL19 RPL21 RPL22 RPL23 RPL23A RPL24 RPL26 RPL27 RPL27A RPL28 RPL29 RPL3 RPL30 RPL31 RPL32 RPL34 RPL35 RPL35A RPL36 RPL37 RPL37A RPL38 RPL39 RPL4 RPL41 RPL5 RPL6 RPL7 RPL7A RPL8 RPL9 RPLP0 RPLP1 RPLP2 RPN1 RPN2 RPS10 RPS11 RPS12 RPS13 RPS14 RPS15 RPS15A RPS16 RPS17 RPS18 RPS19 RPS19BP1 RPS2 RPS20 RPS21 RPS23 RPS24 RPS25 RPS26 RPS27 RPS27A RPS27L RPS28 RPS29 RPS3 RPS3A RPS4X RPS4Y1 RPS5 RPS6 RPS6KA1 RPS7 RPS8 RPS9 RPSA RRBP1 RSL1D1 RSL24D1 RSU1 RUNX3 S100A10 S100A11 S100A4 S100A6 S1PR1 S1PR5 SAMD3 SAMD9 SAP30BP SAR1A SARAF SASH3 SATB1 SBDS SCAMP2 SCP2 SDF2 SDF2L1 SDF4 SEC11A SEC11C SEC61B SELENOK SELENOM SELENOS SELENOT SELENOW SELL SELPLG SEM1 SEPTIN7 SERF2 SERPINB1 SERPINB6 SERPINB9 SESN3 SET SF3B2 SF3B4 SF3B6 SFT2D1 SGTB SH2D1A SH2D1B SH2D2A SH3BGRL3 SH3BP2 SH3BP5 SH3GLB1 SH3KBP1 SH3YL1 SHISA5 SIGIRR SIPA1 SIRPG SKAP1 SLA SLAMF6 SLAMF7 SLC20A1 SLC25A6 SLC35F1 SLC75A1 SLK SMAP2 SMCHD1 SMDT1 SMIM29 SNF8 SNRPB SNRPD2 SNRPD3 SNX3 SNX5 SOD1 SPCS2 SPCS3 SPN SPON2 SPSB3 SPTBN1 SQSTM1 SRA1 SRGN SRI SRP14 SRP9 SRPK2 SRPRA SRSF3 SRSF4 SRSF5 SRSF7 SRSF9 SSBP3 SSBP4 SSNA1 SSR4 ST13 STARD3NL STARD7 STAT1 STAT4 STIP1 STK10 STK17A STK38 STMN1 STMN3 STOM STUB1 STX8 SUB1 SUCLG1 SUMO1 SUMO2 SUN2 SUPT3H SUPT4H1 SURF4 SUSD3 SVIP SYAP1 SYNE1 SYNE2 SYNGR1 SYTL1 SYTL2 SYTL3 SZRD1 TAB2 TAF7 TAGLN2 TAOK3 TAP1 TAX1BP1 TBC1D10C TBC1D4 TBCB TBK1 TBX21 TCF25 TCF7 TECPR1 TECR TES TESPA1 TEX264 TFDP2 TGFB1 TGFBR3 THEM4 THRAP3 TIGIT TIMM17B TIMM8B TINF2 TLE5 TLK1 TLN1 TMBIM6 TMCO1 TMED10 TMED2 TMED5 TMED9 TMEM109 TMEM123 TMEM160 TMEM179B TMEM243 TMEM50A TMEM59 TMEM63A TMEM9B TMOD3 TMSB4X TMX1 TMX4 TNFAIP8 TNFRSF1B TNFRSF25 TNFSF10 TNRC6B TOMM20 TOMM7 TPI1 TPM3 TPM4 TPR TPST2 TPT1 TRABD2A TRAF3IP3 TRAPPC1 TRAPPC10 TRAPPC4 TRAT1 TSEN15 TSEN54 TSLIG1 TSPAN32 TTC3 TTC38 TTC39C TTN TUBA1B TUBB TUBB4B TUT7 TWF2 TXN TXNDC17 TXNL4A TXNRD1 TYROBP UBA52 UBALD2 UBB UBC UBE2A UBE2F UBE2I UBE2L3 UBE3C UBL5 UCHL5 UCP2 UFD1 UPP1 UQCR10 UQCR11 UQCRB UQCRQ USP10 USP28 UTRN UTS2 UXT VAMP2 VAMP5 VAMP8 VASP VCL VCP VDAC1 VDAC3 VIM VPS26A VPS4B VTI1B WAS WDR1 WDR83OS WIPF1 WWP1 XBP1 XCL2 YARS1 YPEL3 YWHAB YWHAQ YWHAZ ZAP70 ZBP1 ZBTB1 ZBTB38 ZBTB7A ZCCHC17 ZEB2 ZFAND6 ZFP36L2 ZMYM4 ZNF101 ZNF276 ZNF600 ZNF652 ZNF683 ZNF90 ZNHIT1 ZYX

Column: 42003_2024_7289_MOESM4_ESM.xlsx-Fig_4b_5_xls-names
Genes (926): ABHD17A ABI1 ABI3 ABLIM1 ACAA2 ACAP1 ACP1 ACTB ACTG1 ACTN4 ACTR2 ACTR3 ADA ADAM10 ADAM8 ADD1 ADGRE5 ADGRG1 ADRB2 ADSS2 AGTRAP AHNAK AIF1 AKAP13 AKR1C3 ALOX5AP AMBRA1 ANAPC11 ANP32A ANP32B ANXA1 ANXA2 ANXA6 AOAH AP2S1 APLP2 APMAP APOBEC3C APOBEC3G APOBR AQP3 ARAP2 ARB2A ARF6 ARFGAP3 ARHGAP25 ARHGAP30 ARHGEF3 ARID5B ARL4C ARL6IP1 ARL6IP5 ARMC9 ARPC2 ARPC3 ARPC4 ARPC5 ARPC5L ASAH1 ASCL2 ATOX1 ATP1A1 ATP1B3 ATP2B4 ATP5MC3 ATP5MF ATP5PB ATP5PF ATP6AP1 ATP6V0D1 ATP6V0E1 ATP6V1D ATP6V1F ATP8B2 B2M BAIAP2L1 BANF1 BATF BAX BCAP31 BCAS3 BCL11B BCL2 BCL7C BHLHE40 BIN2 BIRC3 BLOC1S1 BRK1 BROX BSG BST2 BTF3 BTN3A2 BUD31 BZW1 C11orf21 C12orf75 C14orf119 C1orf162 C1orf21 CALM1 CALM2 CALR CAMK4 CANX CAP1 CAPN2 CAPNS1 CARD16 CARHSP1 CAST CCDC59 CCDC69 CCDC85B CCL3 CCL4 CCL4L2 CCL5 CCND2 CCND3 CCNDBP1 CCR7 CD160 CD164 CD226 CD244 CD247 CD27 CD28 CD300A CD38 CD3D CD3E CD3G CD44 CD47 CD5 CD53 CD58 CD6 CD63 CD69 CD7 CD81 CD8A CD8B CD99 CDC42 CDC42EP3 CDC42SE1 CDK2AP2 CDKN2D CEBPB CEBPD CENPK CEP78 CFL1 CFLAR CHCHD2 CHCHD3 CHD3 CHMP1B CHST12 CIAO2B CISD3 CKLF CLDND1 CLEC2B CLEC2D CLIC1 CLIC3 CMC1 CMTM7 CNN2 CNPY2 COA3 COMMD3 COMMD7 COPS9 COPZ1 CORO1B COTL1 COX17 COX4I1 COX6A1 COX7C COX8A CSK CSKMT CSNK2B CST7 CTBP1 CTBP2 CTDSP1 CTSC CTSD CTSW CX3CR1 CXCR1 CXCR2 CXCR4 CXXC5 CYB561D2 CYB5B CYBA CYBC1 CYC1 CYCS CYLD CYRIB DBI DCTN3 DDIT4 DENND2D DERL1 DGKA DHRS7 DIAPH1 DIP2A DNAJB1 DNAJC3 DNAJC8 DOK2 DRAP1 DSTN DTHD1 DTNBP1 DUSP23 DYNLL1 DYNLRB1 EBP ECH1 EEF1A1 EEF1B2 EEF1D EEF2 EFHD2 EIF3E EIF3F EIF3G EIF3H EIF4B EIF4EBP2 EIF4G3 EIF6 ELOB ELOVL1 EML4 EMP3 ENPP4 EOMES EPB41 ETS1 EZR F2R FAU FBXO6 FCER1G FCGR3A FCRL6 FERMT3 FGFBP2 FGL2 FGR FKBP2 FKBP5 FLNA FOXP1 FYB1 FYTTD1 G6PD GADD45B GBP1 GCC2 GIMAP6 GLIPR1 GLIPR2 GLRX GNAI2 GNAS GNG2 GNG5 GNLY GNPTAB GOLGA8A GPR183 GPR65 GSAP GSTK1 GSTP1 GTF3C1 GUK1 GZMA GZMB GZMH GZMK GZMM H1-10 H1-2 H1-4 H3-3B H4C3 HAVCR2 HBA1 HCST HDDC2 HECA HIGD1A HINT1 HIPK2 HIVEP2 HLA-A HLA-B HLA-C HLA-DPA1 HLA-DPB1 HLA-DRB1 HLA-E HLA-F HMGN3 HNRNPA1L3 HNRNPA2B1 HNRNPA3 HNRNPF HOPX HSBP1 HSH2D HSP90AB1 HSP90B1 HSPA5 HSPB1 ICAM2 ID2 IDH2 IDI1 IDS IER2 IFI16 IFI27L2 IFITM1 IFITM2 IFITM3 IFNG IGF2R IGFBP7 IL18RAP IL2RB IL2RG IL6ST IL7R ILK INPP4B INPP5D IQGAP1 IQGAP2 IRF1 IRF2BP2 ITCH ITGA4 ITGAL ITGAM ITGAX ITGB1 ITGB2 ITGB7 ITM2A IVNS1ABP JAK1 JAML JAZF1 JTB JUN JUNB JUND KDM5B KIR2DL1 KIR2DL3 KIR2DS4 KIR3DL2 KLF2 KLF6 KLRB1 KLRC1 KLRC2 KLRD1 KLRF1 KLRG1 LAIR1 LAIR2 LAMP1 LASP1 LAT2 LBR LCP1 LDHB LEF1 LEPROTL1 LGALS1 LGALS3 LIMD2 LIMS1 LITAF LMAN2 LMO4 LPCAT1 LPGAT1 LRPAP1 LSM10 LSM3 LSP1 LTB LY6E LY9 LYN MAL MAMDC2 MANF MAP1LC3B MAP3K8 MAPK1 MAPRE2 MAT2B MATK MBP MCTP2 MCUB MDFIC MDH1 MECOM MESD MIA2 MIB2 MIDN MIEN1 MMP24OS MOB1A MRPS18C MRPS6 MSN MT-CO1 MT-ND3 MT-ND5 MTPN MTSS1 MVD MYBL1 MYC MYDGF MYL12A MYL12B MYL6 MYO1F MYO1G MYOM2 NAA10 NACA NAP1L1 NAXE NBEAL1 NBN NCALD NCAM1 NCOR2 NCR1 NCR3 NDFIP1 NDUFA11 NDUFA12 NDUFA6 NDUFB2 NDUFB7 NDUFC2 NDUFS5 NDUFS6 NEDD8 NFATC2 NFKBIZ NHERF1 NICOL1 NKG7 NOP10 NOP53 NOP58 NOSIP NPM1 NPRL2 NRBP1 NSD3 NT5C NUCB1 OAZ1 OCIAD2 OOEP ORMDL2 OSTF1 OXNAD1 P4HB PABPC1 PAG1 PAXX PBXIP1 PCBP1 PCED1B PDCD6 PDE3B PDIA3 PDIA4 PDIA6 PEBP1 PFDN5 PFN1 PGAM1 PHPT1 PIK3AP1 PIK3IP1 PIK3R1 PIM2 PIP4K2A PITPNC1 PKM PLAAT3 PLAAT4 PLAC8 PLEK PLEKHA1 PLEKHA2 PLEKHA7 PLEKHF1 PLP2 PNISR POFUT4 POLR2G POLR2K POLR2L POMP PPA1 PPIA PPIB PPP1CA PPP1R12A PPP1R18 PPP1R2 PPP2R2B PPP2R5A PPP3CA PRDM1 PRDX5 PRELID1 PRF1 PRKACB PRKAR1A PRKCH PRMT2 PRR13 PRR5L PRSS23 PSAP PSENEN PSIP1 PSMA1 PSMA4 PSMA5 PSMA7 PSMB2 PSMB3 PSMB8 PSMB9 PSMD8 PSME2 PTGDR PTGDS PTGER2 PTGER4 PTP4A2 PTPN12 PTPN18 PTPN22 PTPN4 PTPN6 PTPRA PTPRC PTPRE PXN PYCARD PYHIN1 RAB11FIP1 RAB1B RAB27A RAB29 RAB37 RAB5C RAB5IF RAB7A RAB8A RAB8B RAB9A RABAC1 RAC1 RAC2 RACK1 RAD23B RALBP1 RALY RAP1B RAP2B RASAL2 RASSF1 RASSF4 RBBP4 RBFOX2 RBM39 RBM8A RBMX RCAN3 RDH11 RECQL REEP5 REL RFTN1 RGS10 RGS19 RGS9 RHBDF2 RHOA RHOC RHOF RHOH RIN3 RLIM RNF125 RNF167 RNF181 RNF19A RNF7 RO60 RPA2 RPL10 RPL10A RPL11 RPL12 RPL13 RPL13A RPL14 RPL15 RPL18 RPL18A RPL19 RPL21 RPL22 RPL23 RPL23A RPL24 RPL26 RPL27 RPL27A RPL28 RPL29 RPL3 RPL30 RPL31 RPL32 RPL34 RPL35 RPL35A RPL36 RPL37 RPL37A RPL38 RPL39 RPL4 RPL41 RPL5 RPL6 RPL7 RPL7A RPL8 RPL9 RPLP0 RPLP1 RPLP2 RPS10 RPS11 RPS12 RPS13 RPS14 RPS15 RPS15A RPS16 RPS18 RPS19 RPS2 RPS20 RPS21 RPS23 RPS24 RPS25 RPS26 RPS27 RPS27A RPS28 RPS29 RPS3 RPS3A RPS4X RPS4Y1 RPS5 RPS6 RPS6KA1 RPS7 RPS8 RPS9 RPSA RPUSD3 RRBP1 RSL1D1 RSU1 RTF2 RTN4 RUNX3 S100A10 S100A11 S100A4 S1PR5 SAMD3 SAMD9 SAR1A SARAF SASH3 SBDS SCP2 SDF2 SDF2L1 SDF4 SDHD SEC61B SELENOM SELENOT SELENOW SELPLG SERF2 SERINC3 SERPINB1 SERPINB6 SERPINB9 SETD3 SFT2D1 SH2D1A SH2D1B SH2D2A SH3BGRL3 SH3BP1 SH3BP2 SH3BP5 SH3GLB1 SHFL SIGIRR SIPA1 SIRT2 SIT1 SKAP2 SLA SLAMF7 SLC15A4 SLC20A1 SLC25A11 SLC25A6 SLC35F1 SLC38A2 SMCHD1 SMDT1 SMIM29 SNRNP27 SNRPD2 SNRPD3 SNX3 SOD1 SPCS2 SPCS3 SPN SPOCK2 SPON2 SQSTM1 SRGN SRPK2 SRSF4 SRSF5 SRSF9 SSBP3 STARD3NL STAT1 STAT4 STK10 STK17A STK26 STK38 STMN1 STOM STX8 SUCLG1 SUMO2 SUN2 SUPT4H1 SUPT5H SVIP SYAP1 SYNE1 SYNGR1 SYTL1 SYTL2 SYTL3 TAP1 TAPBPL TBC1D10C TBC1D4 TBCB TBK1 TBX21 TC2N TCF25 TCF7 TECR TES TESPA1 TFDP2 TGFB1 TGFBR3 THEMIS TIGIT TIMM8B TIMP1 TLE5 TLN1 TMBIM6 TMCO1 TMED10 TMED2 TMED9 TMEM123 TMEM167A TMEM179B TMEM208 TMEM50A TMEM59 TMEM71 TMSB4X TNFAIP3 TNFAIP8 TNFRSF1A TNFRSF1B TNRC6B TOMM20 TOMM7 TOX TPI1 TPM3 TPM4 TPP1 TPR TPST2 TPT1 TRABD2A TRAPPC1 TRAT1 TSC22D3 TSEN15 TSEN54 TSPAN2 TSPAN32 TTC3 TTC38 TTC39C TUT7 TWF2 TXK TXNIP TXNRD1 TYROBP UBA52 UBALD2 UBB UBC UBE2A UBE2E3 UBE2F UBE3C UBL5 UBLCP1 UCHL5 UCP2 UHMK1 UPP1 UQCR11 UQCRB UQCRQ USB1 USP28 UTRN UTS2 VAMP2 VAMP8 VASP VCL VIM VPS26A VPS4B WDR1 WDR83OS WIPF1 WSB1 XBP1 XCL2 YARS1 YWHAQ YWHAZ ZAP70 ZBP1 ZCCHC17 ZEB2 ZFAND6 ZMYM4 ZNF101 ZNF276 ZNF600 ZNF652 ZNF90

Column: 42003_2024_7289_MOESM4_ESM.xlsx-Fig_4b_6_xls-names
Genes (1764): AAK1 ABCE1 ABI3 ABLIM1 ABRACL ABTB1 ACAA2 ACADM ACADVL ACAP1 ACAT1 ACAT2 ACD ACOT7 ACP1 ACTB ACTG1 ACTL6A ACTN4 ACTR2 ACTR3 ACYP1 ADI1 ADRM1 AFG3L2 AHCYL1 AHSA1 AK2 AKAP13 AKAP17A AKAP8L AKAP9 AKIP1 AKR1B1 AKR1C3 AKR7A2 ALG5 ALKBH7 ALYREF AMBRA1 AMD1 ANAPC11 ANAPC15 ANKRD11 ANKRD12 ANKRD49 ANP32A ANP32B ANP32E ANXA2 ANXA5 ANXA6 AP1S1 AP2S1 APIP APOBEC3C APOBEC3G APOBEC3H APOL6 APRT ARB2A ARGLU1 ARHGAP11A ARHGAP15 ARHGAP26 ARHGAP30 ARHGDIA ARHGDIB ARHGEF1 ARID4B ARID5B ARIH2 ARL4C ARL6IP1 ARL6IP5 ARL6IP6 ARPC1B ARPC2 ARPC3 ARPC4 ARPC5 ARPC5L ARPP19 ASF1B ASH1L ASPM ATAD2 ATAD5 ATG3 ATL3 ATM ATOX1 ATP1B3 ATP5F1A ATP5F1B ATP5F1C ATP5F1D ATP5F1E ATP5IF1 ATP5MC1 ATP5MC2 ATP5MC3 ATP5ME ATP5MF ATP5MG ATP5MJ ATP5MK ATP5PB ATP5PD ATP5PF ATP5PO ATP6AP1 ATP6V0D1 ATP6V1D ATP6V1G1 AURKAIP1 AURKB AZIN1 BABAM1 BAG2 BAIAP2L1 BAK1 BANF1 BARD1 BAX BAZ1B BAZ2A BBLN BBX BCAP29 BCAS3 BCL11B BCL2 BCL2A1 BCL2L12 BIN2 BIRC3 BIRC5 BLM BLOC1S1 BLOC1S4 BLTP1 BLVRA BLVRB BOLA3 BRCA1 BRCA2 BRD2 BRD4 BRI3 BRI3BP BRIP1 BRK1 BSG BST2 BTG1 BTG2 BTG3 BTN3A1 BUB1 BUB1B BUB3 BUD31 BZW1 C11orf58 C12orf75 C1D C1QBP C1orf122 C1orf174 C21orf58 C22orf39 C4orf46 C9orf78 CACYBP CALM1 CALM2 CALM3 CAMK4 CANX CAP1 CAPN7 CAPRIN1 CAPZA1 CAPZB CARD16 CARHSP1 CASP3 CASP7 CASP8 CASP8AP2 CBX1 CBX3 CBX5 CCDC152 CCDC167 CCDC18 CCDC28B CCDC34 CCDC66 CCDC82 CCDC88C CCDC90B CCL3 CCL4 CCL4L2 CCM2 CCNA2 CCNB1 CCNB2 CCND3 CCNE2 CCNL2 CCP110 CCR5 CCR7 CCSER2 CCT2 CCT3 CCT4 CCT5 CCT6A CCT8 CD151 CD2 CD244 CD27 CD37 CD38 CD3D CD3E CD3G CD44 CD48 CD5 CD53 CD55 CD59 CD6 CD63 CD69 CD74 CD79B CD81 CD8B CDC123 CDC20 CDC42 CDC42SE2 CDC45 CDC5L CDC6 CDC7 CDCA2 CDCA4 CDCA5 CDCA7 CDCA7L CDCA8 CDK1 CDK2 CDK2AP2 CDK4 CDKN1B CDKN2A CDKN2C CDKN2D CDKN3 CDT1 CEBPB CENPE CENPF CENPH CENPK CENPM CENPN CENPP CENPQ CENPU CENPW CENPX CEP295 CEP350 CEP55 CFAP20 CFL1 CFLAR CGAS CHAC2 CHAF1A CHAF1B CHAMP1 CHCHD1 CHCHD2 CHCHD3 CHCHD5 CHD2 CHD3 CHD4 CHEK1 CHMP2A CHRAC1 CHST2 CHTF8 CIAO2A CIAO2B CIAPIN1 CIP2A CIRBP CISD1 CISD2 CISD3 CITED2 CKAP2 CKAP2L CKAP5 CKLF CKS1B CKS2 CLEC2D CLIC1 CLSPN CLTA CLTC CMAS CMC2 CMPK1 CMTM3 CMTM6 CNBP CNOT1 CNP COA1 COA3 COA5 COA6 COMMD3 COMMD4 COMMD8 COPB1 COPE COPS3 COPS5 COPS9 CORO1A COTL1 COX14 COX17 COX20 COX5A COX5B COX6A1 COX6B1 COX6C COX7A2 COX7B COX8A COXFA4 CPAP CRBN CREB1 CREBRF CRIPT CSKMT CSNK1G2 CSNK2A1 CSNK2B CSRP1 CST7 CSTB CTBP2 CTNNAL1 CTPS1 CTSC CTSD CTSW CWC27 CX3CR1 CXCR3 CXCR4 CXXC5 CYB561D2 CYB5A CYB5B CYB5R4 CYC1 CYCS CYFIP2 CYLD CYRIB CYTH1 CZIB DAD1 DARS1 DAZAP2 DBF4 DBI DCAF5 DCAF7 DCK DCPS DCTN3 DCTPP1 DCXR DDB2 DDIT4 DDT DDX11 DDX17 DDX24 DDX27 DDX39A DDX5 DECR1 DEK DENND1C DERA DFFA DGCR6L DGKA DGKZ DHFR DHX15 DIP2A DIPK2A DLGAP5 DMAC2L DMTF1 DNAJA1 DNAJB1 DNAJC15 DNAJC8 DNAJC9 DNMT1 DOK2 DONSON DPM1 DPM2 DPP3 DPY30 DR1 DRG1 DSN1 DTL DTYMK DUSP1 DUSP2 DUSP23 DUT DYNC1LI1 DYNC2I2 DYNLL1 DYNLRB1 DYNLT2B DYRK2 E2F7 EBNA1BP2 EBP ECHDC1 ECT2 EEF1A1 EEF1B2 EEF1D EEF1E1 EEF2 EHBP1L1 EIF1 EIF1AY EIF1B EIF2AK1 EIF2S1 EIF2S2 EIF3A EIF3I EIF3K EIF4A2 EIF4A3 EIF4B EIF4EBP1 EIF4EBP2 EIF5B EIF6 ELF2 ELOB ELOC ELOVL1 ELOVL5 EMC9 EML4 ENO1 ENSA ENTPD4 ENY2 EPB41 EPC1 EPRS1 ERGIC3 ERH ERI1 ESCO2 ETFA ETFB ETS1 EVL EWSR1 EXOSC3 EXOSC6 EXOSC8 EXOSC9 EZH1 EZH2 FABP5 FADS1 FADS2 FAM111A FAM111B FANCD2 FANCG FANCI FANCL FAU FBL FBXO5 FCER1G FCGR3A FCMR FDFT1 FDPS FEN1 FGD3 FH FIBP FIGNL1 FIP1L1 FKBP1A FKBP2 FKBP3 FLOT2 FMNL1 FNBP1 FNBP4 FOS FOXM1 FOXP1 FRG1 FUNDC2 FXYD5 FYB1 FYTTD1 GADD45B GAPDH GBP1 GBP4 GCC2 GCH1 GCHFR GDI2 GET3 GGCT GGH GINM1 GINS2 GINS4 GLG1 GLIPR1 GLIPR2 GLO1 GLRX GLRX3 GMFG GMNN GMPS GNAI2 GNAI3 GNG2 GNG5 GNGT2 GNLY GOLGA4 GOLGA8A GOLGA8B GON7 GPATCH8 GPI GPN3 GPR183 GPS1 GPSM3 GPX1 GSTO1 GSTP1 GTF2A2 GTF2F2 GTF2H5 GTF3C6 GTSE1 GTSF1 GUSB GYG1 GZMA GZMB GZMK GZMM H1-10 H1-2 H1-3 H1-4 H1-5 H2AC12 H2AC14 H2AC20 H2AJ H2AX H2AZ1 H2AZ2 H2BC9 H3-3A H3-3B H4C3 HADH HADHA HAT1 HAUS1 HAUS2 HBA2 HBB HBP1 HCLS1 HDAC1 HDDC2 HDGF HECA HELLS HENMT1 HERPUD1 HIGD1A HIGD2A HIKESHI HINT1 HINT2 HIRIP3 HIVEP2 HJURP HLA-A HLA-DMA HLA-DPA1 HLA-DQA2 HLA-DQB1 HLA-DRA HLA-DRB1 HLA-E HLA-F HLTF HMGA1 HMGB1 HMGB2 HMGB3 HMGN1 HMGN2 HMGN3 HMGXB4 HMMR HNRNPA1 HNRNPA1L3 HNRNPA2B1 HNRNPA3 HNRNPAB HNRNPC HNRNPD HNRNPF HNRNPK HNRNPM HNRNPR HNRNPUL2 HOPX HPF1 HPRT1 HSBP1 HSD17B10 HSP90AA1 HSP90B1 HSPA5 HSPA8 HSPD1 HSPE1 HSPH1 HTATSF1 IAH1 ICAM3 ICE1 ICMT IDH2 IER2 IER3IP1 IFI16 IFI27L1 IFI27L2 IFI35 IFI6 IFITM2 IFITM3 IFNG IFNGR1 IFT25 IGFBP7 IK IKZF1 IKZF3 IL16 IL2RB IL2RG IL6ST IL7R ILF2 ILK IMMP1L IMMT INPP4B INPP5D INSIG1 IPO5 IQGAP1 IRF1 IRF2 IRF2BP2 IRF3 ISCU ISG15 ISOC1 ISY1 ITGAE ITGB1BP1 ITGB3BP ITM2B JAML JCHAIN JPT1 JTB JUN JUNB JUND KARS1 KAT6A KDELR2 KGD4 KIF11 KIF14 KIF15 KIF18A KIF20B KIF22 KIF23 KIF2C KIFC1 KIR2DS4 KIR3DL2 KLF13 KLF2 KLF3 KLF6 KLHDC3 KLRC1 KLRD1 KLRF1 KMT2C KMT2E KNL1 KNTC1 KPNA2 KPNB1 LAGE3 LAIR2 LAMTOR2 LAMTOR5 LAP3 LAPTM5 LAT2 LBH LBR LCK LCP1 LDHA LDHB LEF1 LEPROTL1 LGALS1 LGALS9 LIG1 LIMD2 LIMS1 LIN9 LLPH LMAN1 LMAN2 LMNB1 LPCAT3 LRR1 LRRC58 LRRC59 LRRCC1 LRRFIP2 LSM1 LSM2 LSM3 LSM4 LSM5 LSM6 LSM8 LTAP1 LTB LY6E LY9 LYPLA1 LYRM2 MACF1 MACROH2A1 MAD2L1 MAD2L2 MAGOH MAGOHB MAL MAMDC2 MANF MAP3K13 MAP7D1 MAZ MBNL3 MBP MCL1 MCM10 MCM2 MCM3 MCM4 MCM5 MCM6 MCM7 MCM8 MCMBP MCTS1 MCUR1 MDH1 MDH2 MDM2 MEA1 MECOM MED11 MED13L MED15 MELK MESD METAP2 MFAP1 MGAT4A MGME1 MGST3 MIA3 MICOS10 MICOS13 MIEN1 MIF MIS18A MIS18BP1 MKI67 MLC1 MLH1 MLLT6 MMADHC MMS22L MND1 MOB1A MOB4 MPC2 MPDU1 MPHOSPH6 MPHOSPH8 MPLKIP MPST MRPL11 MRPL12 MRPL13 MRPL14 MRPL16 MRPL17 MRPL18 MRPL20 MRPL21 MRPL23 MRPL27 MRPL28 MRPL3 MRPL33 MRPL34 MRPL35 MRPL36 MRPL37 MRPL39 MRPL40 MRPL41 MRPL42 MRPL43 MRPL47 MRPL51 MRPL52 MRPL57 MRPL58 MRPS10 MRPS11 MRPS12 MRPS14 MRPS15 MRPS16 MRPS18C MRPS23 MRPS33 MRPS35 MRPS6 MRPS9 MSH2 MSH6 MSN MT-ATP8 MT-CYB MT-ND2 MT-ND3 MT-ND4L MT-ND5 MT1E MT2A MTCH2 MTHFD1 MTHFD2 MTLN MTPN MUS81 MVD MYBL2 MYDGF MYL12B MYL6 MYL6B MYO1F MZB1 MZT1 MZT2A MZT2B N4BP2L2 NAA38 NAA50 NABP2 NAMPT NAP1L1 NAP1L4 NARS1 NASP NAXE NBEAL1 NCAPD2 NCAPD3 NCAPG NCAPG2 NCAPH NCAPH2 NCKAP1L NCOR2 NCR3 NDC80 NDFIP1 NDUFA1 NDUFA10 NDUFA11 NDUFA12 NDUFA13 NDUFA2 NDUFA6 NDUFA7 NDUFA9 NDUFAB1 NDUFAF8 NDUFB1 NDUFB10 NDUFB11 NDUFB2 NDUFB3 NDUFB4 NDUFB5 NDUFB6 NDUFB7 NDUFB8 NDUFB9 NDUFC2 NDUFS1 NDUFS3 NDUFS6 NDUFS7 NDUFS8 NDUFV1 NEDD8 NFKBIA NFKBIZ NHP2 NIFK NIP7 NIPSNAP3A NKG7 NKTR NLRP1 NME1 NME3 NMI NONO NOP10 NOP53 NOP56 NOSIP NR1H2 NRM NSD2 NSL1 NUCB2 NUCKS1 NUCLEOLIN NUDC NUDCD1 NUDCD2 NUDT1 NUDT2 NUDT21 NUDT5 NUF2 NUP37 NUP58 NUP62 NUP85 NUSAP1 NUTF2 OAZ1 OBI1 OFD1 OGG1 OGT OIP5 OLA1 OOEP OPTN ORAI1 ORC1 ORC6 ORMDL1 OSTC OSTF1 OTUD5 OXNAD1 P2RY8 P4HB PA2G4 PABPC1 PACS1 PAF1 PAFAH1B3 PAICS PARK7 PARP1 PARP14 PARP2 PARP8 PARPBP PATL2 PAXX PBRM1 PBXIP1 PCBD1 PCED1B PCLAF PCMT1 PCMTD1 PCNA PDCD4 PDCD5 PDCD6 PDE3B PDHA1 PDHB PDIA3 PDIA4 PDIA6 PEA15 PEX2 PFDN5 PFDN6 PFN1 PGK1 PGRMC1 PHB1 PHB2 PHF11 PHF19 PHF3 PHF6 PHPT1 PIGK PIK3CD PIK3IP1 PIK3R1 PINX1 PIP4K2A PITPNC1 PKM PKMYT1 PLAAT4 PLAC8 PLCL2 PLEK PLEKHA7 PLEKHF1 PLK1 PLK4 PLSCR1 PMAIP1 PMVK PNISR PNP PNRC1 POLA1 POLD2 POLD3 POLE2 POLE3 POLE4 POLR2E POLR2F POLR2G POLR2H POLR2I POLR2J POLR2K POLR2L POLR3K POMP POP4 POP7 PPA1 PPDPF PPIA PPIB PPIE PPIF PPIG PPIH PPIL3 PPM1G PPP1CA PPP1R15A PPP1R18 PPP1R2 PPP2CA PPP2R2D PPP2R5C PRDX1 PRDX2 PRDX3 PRDX4 PRELID3B PRF1 PRIM1 PRKDC PRMT2 PRPF19 PRPF31 PRPS2 PRPSAP1 PRR11 PRR13 PRRC2B PSAP PSENEN PSIP1 PSMA1 PSMA2 PSMA3 PSMA4 PSMA5 PSMA7 PSMB1 PSMB2 PSMB3 PSMB4 PSMB5 PSMB6 PSMB7 PSMB8 PSMB9 PSMC2 PSMC3 PSMC3IP PSMC4 PSMC5 PSMC6 PSMD1 PSMD11 PSMD14 PSMD7 PSMD8 PSME2 PSME3IP1 PSMG1 PSMG2 PTBP1 PTEN PTGES3 PTMA PTPN6 PTPRA PTTG1 PURA PXMP2 PYCR2 R3HDM2 R3HDM4 RAB11A RAB1B RAB4A RAB5C RAB5IF RAB8A RAC2 RACGAP1 RAD21 RAD51AP1 RALY RAMAC RAN RANBP1 RANGRF RASA3 RASAL2 RASAL3 RASGRP1 RASGRP2 RB1 RBBP4 RBBP7 RBBP8 RBFOX2 RBIS RBL2 RBM3 RBM38 RBM39 RBM8A RBMX2 RBX1 RCAN3 RCC1 RDX RECQL RFC1 RFC2 RFC3 RFC4 RFC5 RFWD3 RGS1 RHBDF2 RHEB RHNO1 RHOA RHOG RHOH RIF1 RIPOR2 RMDN1 RMI1 RNASEH2B RNASEH2C RNF149 RNF166 RNF181 RNF216 RNF44 RNPC3 RNPS1 ROMO1 RORA RPA1 RPA2 RPA3 RPL10 RPL10A RPL11 RPL12 RPL13 RPL13A RPL14 RPL15 RPL18 RPL18A RPL19 RPL21 RPL22L1 RPL23 RPL23A RPL24 RPL26 RPL26L1 RPL27 RPL27A RPL28 RPL29 RPL3 RPL30 RPL31 RPL32 RPL34 RPL35A RPL36 RPL37 RPL37A RPL38 RPL39 RPL39L RPL4 RPL41 RPL5 RPL6 RPL8 RPL9 RPLP2 RPN1 RPN2 RPP30 RPS12 RPS13 RPS14 RPS15 RPS15A RPS16 RPS18 RPS19 RPS19BP1 RPS2 RPS20 RPS21 RPS23 RPS25 RPS27 RPS27A RPS27L RPS28 RPS29 RPS3 RPS3A RPS4X RPS5 RPS6 RPS7 RPS8 RPS9 RPUSD3 RRM1 RRM2 RSBN1 RSBN1L RSL1D1 RSRC1 RSRP1 RTN3 RTRAF RUNX3 RUVBL1 RUVBL2 S100A10 S100A11 S100A4 S1PR1 S1PR5 SAE1 SAFB2 SAMD9 SAR1B SARAF SASS6 SAXO6 SBDS SCCPDH SDF2L1 SDHAF2 SDHD SEC11A SEC11C SEC13 SEC61B SEC61G SEC62 SELENOF SELENOH SELENOT SELENOW SEM1 SEMA4D SENP6 SEPTIN7 SERBP1 SERF2 SF3B1 SF3B4 SF3B5 SF3B6 SGO1 SGO2 SH2D1A SH2D2A SH3BGRL3 SH3GLB1 SHCBP1 SHMT1 SHMT2 SIGIRR SIVA1 SKA1 SKA2 SKA3 SKAP1 SKAP2 SLAMF7 SLBP SLC1A5 SLC20A1 SLC25A11 SLC25A3 SLC25A39 SLC25A5 SLC35F1 SLC43A3 SLF1 SLFN13 SLFN5 SLIRP SMAP2 SMARCA2 SMARCA5 SMC1A SMC2 SMC3 SMC4 SMC6 SMDT1 SMIM15 SMIM19 SMIM7 SMS SNAP29 SNAPIN SNF8 SNRNP25 SNRNP40 SNRPA SNRPA1 SNRPB SNRPB2 SNRPC SNRPD1 SNRPD2 SNRPD3 SNRPE SNRPF SNRPG SNU13 SNX1 SNX10 SNX3 SNX4 SNX5 SOCS4 SON SORL1 SP100 SPATA33 SPC25 SPCS2 SPCS3 SPDL1 SPN SPOCK2 SPSB3 SPTAN1 SPTSSA SQOR SREK1 SRGN SRI SRP14 SRP54 SRP9 SRRM2 SRSF1 SRSF10 SRSF2 SRSF3 SRSF5 SRSF6 SRSF7 SRSF8 SSBP1 SSNA1 SSR3 SSRP1 ST3GAL5 STARD3NL STARD7 STAT3 STAT4 STIP1 STK17B STK38 STK4 STMN1 STMP1 STOML2 SUB1 SUCLG1 SUMO1 SUMO2 SUMO3 SUN2 SUPT16H SUPT4H1 SUPT5H SUV39H2 SUZ12 SYK SYNCRIP SYNE1 SYNE2 SYNRG SYTL3 SZRD1 TACC1 TADA2A TAF12 TAF15 TAF9 TAGAP TAGLN2 TALDO1 TARS1 TAX1BP1 TBC1D10C TBC1D7 TBCA TBCC TCEA1 TCF19 TCF7 TCP1 TECPR1 TECR TESC TESPA1 TEX30 TFAM TFDP1 TGFB1 TGFBR2 THAP11 THOC7 THUMPD3 TIGIT TIMCC TIMELESS TIMM10 TIMM17A TIMM21 TIMM8B TIMMDC1 TIPIN TK1 TKT TLE5 TMA16 TMBIM6 TMC6 TMC8 TMCO1 TMEM106C TMEM107 TMEM109 TMEM123 TMEM126B TMEM141 TMEM14A TMEM14B TMEM167A TMEM18 TMEM208 TMEM258 TMEM33 TMEM70 TMEM97 TMPO TMSB10 TMSB4X TMX1 TNFAIP3 TNFRSF14 TNFSF10 TNRC6A TNRC6B TOB1 TOMM5 TOMM7 TOP2A TOPBP1 TOR3A TPGS2 TPI1 TPM3 TPM4 TPRKB TPT1 TPX2 TRA2B TRAF3IP3 TRAPPC1 TRAPPC2L TRAPPC6A TRAT1 TRIM22 TRIM69 TRMT112 TRNAU1AP TROAP TSC22D3 TSC22D4 TSEN15 TSEN54 TSLIG1 TSPYL2 TTC14 TTC3 TTC39C TTF2 TTK TUBA1B TUBA1C TUBB TUBB4B TUBG1 TUSC2 TWF2 TXN TXNDC17 TXNDC9 TXNIP TXNL1 TXNL4A TXNRD1 TYMS TYROBP UBA2 UBB UBE2A UBE2C UBE2F UBE2G2 UBE2I UBE2L3 UBE2L6 UBE2N UBE2S UBE2T UBE2V2 UBE3C UBL5 UBR7 UBXN1 UCHL5 UFC1 UFD1 UGP2 UHRF1 UNG UQCC2 UQCR10 UQCR11 UQCRC1 UQCRFS1 UQCRH UQCRQ URI1 USP1 USP15 USP37 UTP11 UTP18 VAMP5 VBP1 VCP VDAC1 VDAC2 VDAC3 VIM VKORC1 VMA21 VPS13C VPS26A VPS29 VPS4B VRK1 VRK2 VSIR WARS1 WASHC3 WDHD1 WDR1 WDR76 WDR83OS WEE1 WHAMM XCL1 XCL2 XPO1 XPO6 XRCC2 XRCC5 XRCC6 YAF2 YARS1 YBX1 YEATS4 YPEL3 YPEL5 YTHDC1 YWHAB YWHAE YWHAH YWHAQ YWHAZ ZBTB38 ZBTB7A ZC3HAV1 ZCCHC17 ZCRB1 ZDHHC12 ZFC3H1 ZFP36 ZFP36L1 ZFP36L2 ZGRF1 ZMAT5 ZNF207 ZNF217 ZNF276 ZNF428 ZNF511 ZNF638 ZNF652 ZNF683 ZNF800 ZNF90 ZNHIT3 ZNRD2 ZRSR2 ZWILCH ZWINT
